Paper: PMC2360197
Source: Rummagene, which extracts columns of genes from supplementary tables. Genes are given as human symbols even where the study used another organism, and not in the table's order.

Column: 6603490x2.doc-0-Supplementary_Table_2_2_Down-regulated_genes_from_top_250_on_chromosomal_bands_with_frequent_5_losses
Caption: Click here for additional data file
Genes (28): AKAP11, AKAP12, ALDOA, ARL2BP, CLU, CYLD, DPYSL2, ESD, FOXF1, FOXO1, FYN, GJA1, GTF3A, ITGA2, LAMA4, MAPRE2, NT5E, PAM, PJA2, PLAGL1, PLN, PPP2CB, RBPMS, SLC14A1, SPART, TACC1, TENT5A, ZNF516

Column: 6603490x1.doc-0-Supplementary_Table_2_1_Up-regulated_genes_from_top_250_on_chromosomal_bands_with_frequent_5_gains
Caption: Click here for additional data file
Genes (30): ABHD11, ACACA, AHCY, ARHGDIA, ATP2C1, EIF3B, FASN, GRK2, GUSB, IMPDH1, JUP, LIG3, MANF, MAP2K3, MRPL3, MYBL2, MYC, NME1, PDIA5, PPP1CA, RAB2A, SEC16A, SLC35B1, SND1, STEAP1, TBL2, TOP1, TOR1B, TPD52, UBE2C
